Paper: PMC3016911
Gene lists read by software from the paper's tables and supplementary files (Rummagene). Names were converted to human gene symbols, whatever the organism studied; row order is not kept.

Column: supp_ddq496_ddq496supp_table_4.xls-Overlap_with_ataxiaome-Unnamed_2
Caption: Supplementary Data
Genes (30): CST3, DMPK, UROS, TP53, FBLN5, HAVCR1, PSAP, MAD1L1, ACTN4, GPI, SACS, ZFPM2, CDSN, FBLN1, BRCA1, NPHP1, BCOR, VWF, NSMF, GFI1, ATP1A3, TBP, PRNP, ECM1, WNK1, ENO1, EDN1, CACNA1A, EFEMP1, FBN1

Column: ddq496.nxml--HGNC_Symbol
Caption: We then specifically tested the **1**  CACNA1A isoform specific interactions identified by Y2H and recapitulated by GST-AP in mammalian cellsABI1BZRAP1C1QTNF1CKAP5CRIM1DNAJB5KALRNLPHN1RBM12BRIMBP2SIAHBP1TSC22D1VARSYLPM1ZNF233
Genes (15): DNAJB5, RIMBP2, ADGRL1, TSPOAP1, TSC22D1, PUF60, YLPM1, KALRN, CKAP5, RBM12B, VARS1, ABI1, CRIM1, ZNF233, C1QTNF1

Column: ddq496.nxml--Human_symbol
Genes (59): RERE, CEP70, PICK1, LAMB1, SPRY1, EFEMP1, ACTN4, TRIM54, FBLN5, SNX1, MEGF6, ATN1, FBN1, GFI1B, ACTN2, MEGF8, ACTN1, TRAF2, UBQLN2, RAD23A, ATXN7, LTBP4, JAG2, SIAH1, AGRN, CEP72, TXNDC11, RNF31, NUP62, ADAM33, CACNA1A, EFEMP2, MATN2, PNMA1, LAMB2, KALRN, GRN, NELL2, ITPRID2, TRIM23, LRSAM1, NELL1, GOLGA3, ATXN1L, TP53BP2, NOC2L, GPRASP1, TMEM25, RABEP1, THY1, PPP1R12C, FN1, CARD10, GOLGA2, MPRIP, VWF, CRIM1, COG6, TRIM27

Column: supp_ddq496_ddq496supp_table_5.xls-Sheet1-Table_S5_Binary_protein-protein_interactions_and_corresponding_disease_associations
Caption: Supplementary Data
Genes (305): ANP32A, CST3, MDFI, DMPK, CD99, PHPT1, STAM2, GFI1B, BRF1, AIFM1, PCBP1, EFEMP2, PDLIM7, FUBP3, NPPA, NR0B1, LAT2, ACTN2, NOVA1, COL8A1, TMEM8B, GORASP2, ARL4C, DAB2, NXF1, PRNP, GCA, RTL8C, UBR7, HK2, CBX3, WAC, FXN, PPIC, ACTN1, ROBO2, AP2M1, PICK1, TRO, CACNA1G, PSAP, TBCB, RAD23A, SPAG8, CRIPT, CTBP2, KPNA5, TFF1, ATN1, DTNA, RBFOX2, HNRNPF, NME3, CPSF6, COPB1, KIFBP, RARA, CYB5R1, PCBP3, NELL2, MSMO1, GSPT1, PCBP2, PRPF40A, TMF1, TRIB2, TRIM22, GFI1, TBP, BPIFA1, KPNA1, NUMBL, ENTPD6, MLLT6, BYSL, RUNX1T1, PPFIA4, FUS, RCN1, MYO5B, PSMC3, ERCC5, AGR2, EPB41L3, CIC, GDI1, PTN, HSPG2, PCDH8, CRK, ACO2, IGFBP6, RPS14, EPB41L2, HSPA13, SACS, NELL1, PEPD, UROS, TFCP2, SPP1, EFEMP1, MEOX2, CIRBP, ADCY6, HIVEP1, ZBTB25, EAPP, PSMA1, TAF9, CTBP1, ENO1, ZDHHC3, PSMA3, ACOT7, IMPDH2, TRIP6, UBE3A, GABPB2, NPHP1, PQBP1, BAG6, UBQLN4, HAVCR1, YY1AP1, EPDR1, RAD54L2, CRIP2, SERPINE1, AREG, UBQLN1, FKBP2, PRDM1, TRIM37, PCDH17, PIP4K2B, SCMH1, CBFA2T2, RERE, CELF3, PPP2R3A, SUGP2, RBPMS, MACROH2A1, CEP350, MEGF6, CSNK2B, ZFPM2, RCVRN, ELP5, OTX2, SCG2, NBR1, NIT1, CACNB1, HNRNPK, TMPO, HPCAL1, USP54, PRKCG, PRMT1, MBP, ATXN7, CSTF2, YWHAQ, HGS, AFAP1L2, ELF5, ALG13, PTBP1, SMARCC2, USP6, USP7, IDH3B, GRN, UBQLN2, SPINT1, TMEM25, MEGF8, ARF3, SCAF11, EDN1, LAMB1, ACTN4, TLE5, ITGB4, SUPT20H, PPIB, GMEB2, MATN2, EWSR1, FGFBP1, ZSWIM8, XRCC1, CHD6, SREBF1, TGFB1I1, ATXN7L3, HSPA1B, MBD6, HSPA2, PHC2, FHL2, PSMC5, TRIP11, CFL1, AGTPBP1, HSPA4, ZNF639, RPN1, GAS7, VIP, RNPS1, NOMO1, ATXN3, XRCC4, PIN1, SRSF2, C1QBP, CENPB, HSPA1A, PSMF1, NR4A1, DAZAP2, ATXN1, NARS1, SERTAD1, TRIM32, CSTF2T, ZC3H7B, PPL, PRRC2B, PLAAT3, TRAF2, RBM10, FADS2, RORA, ATXN2, KPNA3, SERPINI2, PPFIA1, NOTCH1, MBD1, RAI2, CDK6, GPATCH8, TP53, QSOX1, MAGED1, ANKHD1, SCG5, IMMT, PTPRN, ERP29, HSFX1, PNMA1, PTPRN2, SEMG1, GPX7, PEG3, VSNL1, ATP1A3, CACNA1A, KIFAP3, FZD7, STMN1, RNF138, APBB1, FBLN1, CCL21, FDPS, ST6GALNAC6, COIL, MDK, QKI, TRAF1, TNIP1, PTGDS, SEC62, CDSN, DKK3, PRRC2A, TAF1, TNRC6B, CEND1, PDIA5, ADRM1, AP1G2, RBFOX1, JAG2, MAPKBP1, GABRD, RRAGC, OAZ1, BRCA1, OAT, FYN, ADORA1, DVL2, ZNF205, ACACA, MYDGF, HCLS1, APTX, UCHL3

Column: supp_ddq496_ddq496supp_table_5.xls-Sheet1-Unnamed_2
Caption: Supplementary Data
Genes (422): TRAF2, FBLN1, SCP2, SPAG5, KLC2, ABCA2, MPRIP, YLPM1, CELF3, METTL17, GKAP1, SNX6, GOLGA2, AGTPBP1, CLASRP, NOTCH1, APTX, EXOC5, CCDC14, BECN1, ARNT2, ACOT7, SIAH2, AP2M1, PICK1, CRMP1, FBLN5, TAF6L, RAD23B, ECM1, MOAP1, NIF3L1, WBP11, TENT5B, ATXN3, STAC2, TGS1, PRMT8, USP54, GOLGA3, DTX2, ZNF277, CHRD, MAGEE1, EHMT2, PSMA3, BRD10, FN1, TOX4, MAD1L1, MEOX2, ATXN7L3, SETD2, PPIG, SRSF3, RPL31, NUDT21, NELL2, CEP76, HECW1, FBN1, UBQLN4, USP7, HHATL, NELL1, SECISBP2, NYNRIN, RBM12B, STXBP4, SLIT1, TOLLIP, CALM3, KPNA6, PIM2, KAT6A, GPATCH8, RINT1, VPS35, EGR4, CEP72, TSPOAP1, LLGL1, PCBP2, RABEP1, RBFOX1, VSNL1, SRSF1, NOXA1, ALG13, GCC1, GPI, CEP70, PLEKHO1, LAMB1, FXN, ZYX, KLC4, SREBF1, PELI2, PPP1R12C, VPS52, SLC51A, EWSR1, PDLIM5, RBM24, DMRTB1, UNK, PPP6R2, PUF60, BAG6, GCA, PTBP2, TENT5A, EIF1AY, SCYL1, SART3, AJUBA, KIF17, ATP5MK, OLIG1, WNK1, GIGYF1, RALY, PLSCR1, KCNAB2, SIAH1, ITPRID2, DAZAP2, GAPDH, PSMF1, PBXIP1, ARHGAP32, DHX16, IFFO1, NARS1, MANBAL, PCSK6, KLHL42, CRIM1, BAIAP2, CKAP5, CYB5R2, SMARCC2, CNTROB, ZMYND8, IPO8, PDE4DIP, DEPP1, CIC, GRIP2, SACS, JAG2, VARS1, TSPAN7, AMIGO2, NSMF, MYH14, LMO3, LTBP1, TMEM25, FUS, MEGF11, UBAP2L, MDFI, SPRY1, PTBP1, IP6K1, SPRY2, ZG16, RAD54L2, ADGRL1, SYVN1, NOC2L, TRIM32, ZNF804A, MID2, CBY1, FAT4, MEGF8, ZBTB32, ST6GALNAC6, ATN1, TRIM54, HBP1, RUNDC3A, CBFA2T2, MIEF2, ANKHD1, NCOR1, SRRM4, CHGA, KIAA1191, TDRD7, ACD, ZNF423, KAT6B, GMEB2, MIF4GD, SUGP2, ACTN2, TNS2, ATXN1, COL26A1, MATN2, ALDOA, GPRASP1, LRP1, PNMA1, HAP1, SH3GLB2, ATXN2L, WWP2, ATXN7, CPAP, PCSK5, FHL5, TEP1, COPS5, CALM2, KRT31, ATP6V0D1, RORA, LTBP3, PMEPA1, MATR3, RAD23A, DZANK1, ATXN7L2, DCTN3, POLR1H, ZNF276, ZCCHC17, WBP1, ATXN2, UBE2E3, MATK, BEND2, CCDC85B, KALRN, EFEMP1, DZIP3, GCFC2, MYO18A, NELFCD, ZC3H7B, TRIM23, FXR2, TSPYL2, TXNDC11, U2AF2, PMM1, PHPT1, UBE2I, LRP2, ZNF488, ARID5A, PCBP4, RBFOX2, TCAP, MBD6, HERPUD1, PREPL, ARHGAP19, SIN3B, FA2H, PDLIM7, BTG3, HSPG2, WNK2, TP53, TBP, MBP, KRTAP4-12, EAPP, NECAB2, HGS, PYCR2, GTPBP3, RIMBP2, SGMS1, GRN, KLHL8, CCNK, USH1C, THY1, MEGF6, SERF2, PSME3, VSTM2L, ITPRIPL1, NUMBL, QKI, RPS17, TP53BP2, HIVEP1, AGRN, ZHX3, COG6, TUBB2B, ZBED1, EGFL7, DVL2, SUMF2, UQCRC2, RBPMS, PLEKHG4, LZTS2, SPEN, COIL, KIFBP, SIX5, TEX11, CELF2, JADE1, MON1A, DRAP1, PFKL, BABAM2, CLEC4F, C1QTNF1, HSPBP1, TSC22D4, TAF9, ACTN1, MIA3, WWP1, TRIP6, RBM10, DNAJA3, DDIT4, TBC1D5, CXXC1, LRSAM1, ARHGAP22, HTRA2, RNF138, THAP1, NCK2, ABI1, YY1AP1, CREB3L3, PCBP1, SH3GL3, PRRC2B, ZNRF3, NDUFB8, CCHCR1, POM121, RCHY1, PRRC2A, PTGDS, NLK, EIF3A, ELP5, RASSF5, HSPA2, SH3GL2, ZNF233, UBE3A, EIF4ENIF1, PCBP3, CCDC136, LAMB2, ADPGK, NOMO3, WASHC2C, ACTN4, UBQLN2, TSC22D1, USHBP1, FATE1, VWF, TRIM22, UGP2, WDR5, NUP62, LDB1, CYCS, GET3, ADAM33, DNAJB5, RNF31, NCOA4, CARD10, KLF11, SAR1A, ELOA2, RBM11, R3HDM1, EFEMP2, UBA1, LTBP4, RBM14, SNX1, SUPT20H, KHDRBS3, TTC19, FBLN2, ZHX1, UBQLN1, SCAMP1, BCOR, ZHX2, GFI1B, ANP32A, ZNF609, RAPGEF4, RAB11FIP4, HNRNPLL, KLHL12, ATP5IF1, TAF15, ZCCHC13, HSFX1, LENG8, LNX1, MED15, ZSWIM8, PQBP1, CSNK2B, UBP1, PUM1

Column: supp_ddq496_ddq496supp_table_2.xls-Sheet1_2-Unnamed_2
Caption: Supplementary Data
Genes (112): LRP1, GPRASP1, MEGF6, GOLGA2, VPS52, SIAH1, HIVEP1, FBN1, ADAM33, TXNDC11, NOXA1, GOLGA3, ACTN2, C1QTNF1, TSPOAP1, AP2M1, KALRN, ZCCHC17, RNF31, EFEMP2, NOTCH1, CALM3, LAMB1, UQCRC2, LTBP1, PCSK5, AMIGO2, TAF15, LTBP3, MATK, TUBB2B, JAG2, CARD10, RABEP1, MPRIP, CEP72, SCP2, PPIG, YLPM1, PPP1R12C, KHDRBS3, DNAJB5, ITPRID2, COG6, GET3, RIMBP2, HSPG2, MEGF8, SRSF1, NELL1, NOC2L, OLIG1, SNX1, RBM12B, KIAA1191, MANBAL, CRMP1, EFEMP1, UBQLN2, ZNF233, RPS17, RPL31, LAMB2, NELL2, ACTN1, GRN, PMM1, NDUFB8, TSC22D1, PNMA1, TRIM54, ALDOA, PUF60, NELFCD, LLGL1, VWF, TSPAN7, SPRY1, SRRM4, CALM2, TRAF2, TRIM23, EIF3A, CRIM1, ABCA2, HECW1, VARS1, FBLN1, WBP1, PTGDS, CSNK2B, CEP70, ARHGAP22, AGRN, CKAP5, LRSAM1, MATN2, BTG3, PCSK6, IP6K1, ACTN4, NUP62, MOAP1, ADGRL1, MIA3, ABI1, HHATL, EHMT2, LTBP4, THY1, FN1, SUMF2
